Source: Rummagene, which extracts columns of genes from supplementary tables. Genes are given as human symbols even where the study used another organism, and not in the table's order.

Genes (18): ASCL1, CD44, CHGA, FOXA2, GAPDH, HES1, INSM1, KRT8, NEUROD1, NKX3-1, NOTCH1, NOTCH2, PIGR, POU3F2, PSCA, PTPRC, SOX2, SYP
Column: jci-134-175217-s234.xlsx-Sheet1-Supplemtary_Table_7_Information_of_antibodies_used_in_this_study

Paper: PMC11364388
